Paper: PMC4383259
Source: Rummagene, which extracts columns of genes from supplementary tables. Genes are given as human symbols even where the study used another organism, and not in the table's order.

Column: v1.xml-Table_1-Gene_name
Genes (36): DHX58 EIF2AK2 EPSTI1 GBP1 HERC5 HERC6 IFI35 IFI44 IFI44L IFI6 IFIH1 IFIT1 IFIT2 IFIT3 IFIT5 IFITM1 IFITM3 IRF7 ISG15 ISG20 LY6E MMP1 MX1 MX2 OAS1 OAS2 OAS3 OASL PARP12 PLAU RSAD2 SCG5 SP110 STAT1 TRIM22 TRIM5
